Paper: PMC13754909 (part 2 of 2)
Gene lists read by software from the paper's tables and supplementary files (Rummagene). Names were converted to human gene symbols, whatever the organism studied; row order is not kept.

Column: 41467_2026_78026_MOESM14_ESM.xlsx-Data_S10-Unnamed_1; 41467_2026_78026_MOESM15_ESM.xlsx-Data_S11-Unnamed_1; 41467_2026_78026_MOESM16_ESM.xlsx-Data_S12-Unnamed_1
Genes (2164): ZHX2, ZFR, FOXJ1, PRDM10, ZNF573, CDK11A, SRSF2, AKIRIN2, NFATC2IP, ESF1, ZNF716, ZNF780B, FOXO6, ZFP14, ZNF22, TRIP4, ZNF219, STAT6, E2F6, FOXO3, ZNF132, SUZ12, SIN3B, ZNF875, STAT5A, KLF7, TCF19, TRIM27, ZNF730, DDX1, ATF6B, SATB2, RFX2, ZCRB1, MEF2C, SNF8, NKX2-3, ZFP91, ZNF30, GTF2IRD1, TERF2IP, NFRKB, ZDBF2, ZSCAN32, PBRM1, ZNF10, ZNF383, ZNF536, ZNF700, MYB, DRGX, FLYWCH1, ZFAND5, CDC5L, ZNF791, E2F4, DDX5, TFIP11, SCAND1, SMARCD2, CHMP1A, PHB1, MED7, MED22, ZNF154, ARID2, GLIS3, ZKSCAN4, NAB2, NFAT5, ZNF114, KAT8, SOX7, MNT, SMARCC1, CHD3, YAP1, FLII, POU2F3, ASXL3, DNAJB6, LIN28A, RORA, TP53BP1, ZNF566, ZCWPW1, ZNF45, ZNF367, CNOT3, TADA2A, HMX1, E4F1, TMPO, ZSCAN20, CREB5, TCEAL6, MED13L, BCL7A, ETV1, ZNF84, TP63, ZCCHC17, ZNF385A, ZNF77, SFMBT1, WWTR1, RBPMS, CIAO3, ZIK1, FOXI1, ZNF347, ZDHHC6, RHOXF1, EFCAB6, HTATSF1, ZNF671, BARX1, LMO4, ZNF569, SERTAD3, HDAC8, CC2D1A, FRYL, SRA1, MORF4L2, MLLT3, ZNF773, ERV3-1, TCEAL8, ZBTB32, SSRP1, ZNF649, SMARCA1, ZNF57, IRX3, VHL, ZNF568, PQBP1, FOXP4, GTF2E1, SUPT16H, HDGF, TFAM, IL16, ZNF624, TCEAL2, NSD1, ACTN2, ZFAND1, ZNF25, HDAC1, ZCCHC7, HNRNPDL, HOXB9, NFIX, ZNF311, EPO, POU2F1, HR, ZNF880, ZBED3, TFDP1, POU2AF1, MAFG, ZNF510, VPS72, KAT6A, AKNA, SP2, ESR2, NIF3L1, ZBTB7A, SARNP, ZNF551, ZBTB6, ZSCAN29, ZNF589, ZSCAN31, CCNL1, NAB1, PLAGL2, ELP5, SOX30, FOXP1, ZNF324, ZNF587, FBXW7, ZDHHC8, CNOT6, ATF7IP, MSL3, PHF19, SPIB, HES2, ZFP1, DNLZ, GLMP, BRPF1, SMAD4, LRRFIP1, ZC3HC1, ZFAT, MEF2B, AR, SP1, NACC2, OLIG1, NR4A1, ZBTB41, TCF23, TIAL1, RBL2, LMO1, FST, ABCG1, LCORL, TCEA3, ZHX3, ZNF804A, CBX3, NR1H3, TCFL5, TCF7L2, PAX5, NFYC, UBA3, ZNF41, ZNF140, MAPK8IP1, ZC3HAV1, ZNF256, ZBED2, MED29, CRYM, FOXJ3, DLX3, CNOT1, FOXO1, ZMAT5, HNRNPAB, PRDM12, HESX1, DDX20, ZNF771, SMAD7, ZNF660, CCNT1, REST, ILF3, ZKSCAN7, NFYA, ALX3, ZNF189, HOXA9, GTF2IRD2, ZNF417, ZNF287, ZNF598, RFX5, HNF1A, HMGN5, ZBTB18, VPS36, ZSCAN22, ZNF594, FOXM1, ZNF33A, NSMCE3, RB1, AGO2, BTG2, BMAL1, ZNF81, ZSCAN10, ZNF513, ZNF75D, TBX21, ZNF8, RAD54L2, ZCCHC8, ZNF284, FOXN2, CDKN1B, ASF1B, NOTCH1, SMARCC2, NR1I2, EHMT1, PRKDC, MCM8, ZNF518A, RREB1, SUPT4H1, HOXB2, MLX, GFI1, MYF6, ZNF580, ZNF528, ZFP64, PADI4, ZC3H11A, GLIS1, TRAPPC2, E2F5, WNT1, TSHZ3, ZNF776, POGK, CREM, KLF3, ZNF552, SIVA1, NOLC1, NFXL1, SSBP2, ZNF526, JMY, CDCA7L, ZNF419, FOSL1, ZNF668, TSSK4, NOCT, ZNF280B, TRIM22, FOSB, ZMYM5, OTX1, GTF2H3, PLAG1, ZSCAN9, TRIM28, MYT1L, ZNF638, DZIP3, THAP11, CARHSP1, ELK4, DNTTIP2, SNAPC2, ZNF543, TIGD1, KLF16, PCGF6, PRDM13, GTF2H5, FOS, MEIS3, SOX5, TOPORS, ZNF397, BTAF1, MSRB2, ZNF221, BBX, GATAD2B, ZSCAN26, ENY2, HCLS1, ZNF582, MED23, RNF10, SMAD5, FOXD1, ZFPL1, NMRAL1, ZBTB37, ZDHHC3, SCMH1, ZNHIT6, ZKSCAN8, ZNF80, PFN1, IFNK, ZNF222, PKIA, PATZ1, ELF5, NELFA, ZNF679, NAA15, VPS25, ZNF14, CREB3L2, ZNF641, ILF2, TAF4B, ZFP57, HEY1, KHDRBS3, NR4A2, ZNF710, HSF5, TFB1M, ZNF577, BCL11B, GON4L, PHF12, ZNF664, CENPF, ZNF385B, TCEAL3, ZDHHC12, WIZ, CREBBP, EBF2, ZNF862, RORB, HOXA1, BTF3, NONO, ZNF697, PAX8, EMSY, ATAD2, ZMIZ1, IGHMBP2, ZNF567, SMAD2, KLF12, CERS2, PHB2, ZNF432, MAMLD1, ZNF670, MORC1, ATF3, FADS1, NAA16, ZKSCAN3, BCL6, ZNF691, HMGA1, SETD1A, ZNF512B, ZNF775, SOX12, ZSWIM2, RNF141, RFX4, GABPA, ZNF266, MYBL2, IFNB1, AGO1, ZFAND2B, CHD4, TBX19, ZNF626, ZNF396, ZNF260, RBL1, TADA1, SNW1, TBL1XR1, ZNF317, TRAFD1, ASXL1, SFSWAP, FOXD4L5, HDAC9, ZNF205, NUFIP1, TBX2, RXRA, RTF1, RUNX3, SMARCAD1, ZBTB39, DCAF6, WASL, NCOA7, GLIS2, ZNF202, PHF5A, IL5, KDM3B, ASCC3, TGS1, ZFYVE28, FUBP3, ZNF579, ZNF549, EPC1, UBP1, ZEB1, ATP8B1, IRX5, ZNF540, YY2, RFXAP, SPDEF, ZMYND8, CREB1, MOV10, CTCFL, ZNF276, PPP1R13L, PAF1, RBSN, ZNF527, HIVEP2, TCEA2, WT1, KDM5B, ZNF845, RPL7, RFX8, ZFYVE16, NR2F6, TLX2, ZSCAN5A, LEF1, ZNF470, CCNL2, ETV5, GTF2A2, CHURC1, ZNF138, ZRANB1, STAT3, JARID2, CHD9, CEBPG, SP6, ZNF19, ZRSR2, ZFHX2, NFE2L2, ZNF160, ZXDA, OLIG2, KRABD2, ZSCAN23, ZNF782, MED25, SOX4, POLR2L, ZNF431, NFATC4, ZNF441, RBCK1, ZNF410, ZNF562, TBPL1, TESC, ZDHHC7, ZSWIM1, ZNF326, NFE2, EMX2, SSBP4, ZMYM3, ZDHHC19, ZNF616, ZDHHC20, ZNHIT3, PNRC2, ZNF836, PFDN5, ZNF414, ZGPAT, NKX6-2, ZFP36L1, ZNF211, CREB3L3, SMARCA4, ZNF550, HMX3, IKZF3, MAX, JMJD1C, ZFP36, ZNF76, ZNF304, DACH2, ZFP69, ZNF334, FIZ1, ZBTB26, DNMT3B, SETDB1, ZNF658, ZNF511, IGSF1, NFATC3, ZNF676, MGA, ARID4B, ZNF462, TFDP2, NSD3, ZBTB22, PSMD9, IFT57, USP21, TIGD7, JUND, TWIST1, CERS4, IKZF4, POU6F2, BHLHA15, PTOV1, EPC2, ZNF282, HOXA2, STRN3, MED20, RNF4, EYA3, SP4, MAZ, ZNF669, KRABD4, CRTC2, ELF3, ETV4, ZNF99, NFIB, MTA1, ZNF215, NKX6-3, SNAPC1, ZNF609, HOXC6, ZC3HAV1L, GMEB1, ZEB2, MCTS1, ZNF420, LRCH4, ZNF467, TSHZ2, NKRF, IRF8, MUC1, ZNF558, ZNF230, YBX3, ZNF366, EYA2, BATF, CAND1, PURA, FOXL2, HABP4, CUX1, ASF1A, ZBTB5, ACAD8, ZBTB2, POU4F1, AHCTF1, SRSF10, ZNF761, SBNO2, MAK, CITED4, STK36, NR5A2, ELK3, KDM5A, ZNF772, DNMT1, ZNF225, ZFYVE1, ZNF816, MTERF1, ZNF451, PRMT5, KLF13, HES7, PRDM7, IRF1, MED19, ZNF518B, SMARCB1, TAF8, SMARCD1, TCF15, TAF6, NEUROD1, EZH1, PHF21A, ZC3H15, RNF20, ZNF675, POLR3K, TTF1, DACH1, ZNF322, EYA1, CIAO1, RBBP7, ELL2, SIN3A, ATXN3, ZNF678, ZNF556, POU5F1, SIX3, FOXK1, ZNF653, IL10, ZFP30, ZC4H2, TSC22D2, ZNF274, ZBTB8A, CCNT2, ZNF827, TFE3, ZNF416, XRCC6, ZNF385C, KHSRP, SNAPC4, ELL3, MED28, TFB2M, ZFYVE27, ZNF619, ZNF428, DMAP1, CIC, ERCC2, JUN, SCX, CRX, ZNF839, RNF6, MTF1, ZNF174, ELF2, USF1, ASXL2, CBX4, SIX5, RC3H1, ZPR1, SERTAD1, HEY2, MAMSTR, ZMYM6, ZNF354A, EBF1, ZUP1, IKZF1, ZNF571, PIAS3, ZMYM2, CREBRF, ZFP41, MRPL28, ST18, ARNT, DEAF1, ZNF296, NME2, ZBTB1, EDRF1, ZNF346, SIRT5, TUT7, NR1I3, HDAC7, NSD2, SMARCA5, PRDM1, ZDHHC23, ARID3A, SMARCD3, DNMT3A, EWSR1, ZNF254, ZNF17, COPS5, TFAP4, NFKB1, ZNF32, ESRRG, TIGD3, TADA3, POU6F1, ZNF492, APP, KLF2, ERCC3, MEAF6, ZFX, BCORL1, CSRNP2, ELL, ZNF248, ZNF212, ZNF654, TAF11, ZNF398, ZNF695, TSC22D1, AGRN, NRBF2, NANOG, ZNF101, ASCC1, DMRTA1, ZNF423, ZNF706, ESR1, ZMYND12, MED11, CRTC3, ZBTB38, ATF2, ZNF777, MTA2, TIGD6, KDM4A, ZNF24, ETV7, CEBPZ, CREB3L4, PDLIM1, KLF10, ETV3, MCM3, ZNF821, ZNF208, NELFB, ZNF484, BZW1, UBE3A, SLC30A9, MRGBP, CREBZF, NFKB2, MEF2A, ZDHHC5, HOXA3, ZNF639, SIRT3, TLE6, C1D, ZNF165, RNF2, CREB3L1, SMAD9, ZNHIT2, TRIP13, ARID4A, SCML1, EGR4, DPF3, MAFK, KAT6B, ZNF263, CRY1, CNOT4, ECSIT, BMPR1A, ZNF148, RHOXF2, LEO1, GPBP1L1, ZDHHC24, HINFP, BCL11A, PML, ZNF28, SIRT7, SETD1B, SPEN, ERG, PRDM15, SAP18, ZNF506, ZNF70, PBX4, ZBTB7C, ARID1B, RBM15B, ZNF195, PCGF5, KLF4, ZNF354B, ZNF23, ZNF26, BPTF, DDX17, MAF1, SIX4, SP7, MEIS1, ZBTB35, ZNF747, TFAP2E, ZBTB46, KAT7, PRDM16, TAF1L, CARF, TCERG1, MSC, ZNF92, GFI1B, KEAP1, ZNF182, PSIP1, MITF, CBX6, LHX3, ELF4, ZNF264, ZNF841, ACTR5, EDF1, NR3C1, ZMYM1, JUP, GHRH, RCHY1, ZC3H3, RUVBL2, GATA2, ZNF564, ZNF385D, XRN2, TULP4, TAF6L, ATRX, IRF2BP2, ZBTB47, NOAZFP, TOP2A, KLF9, BTG1, ZNF532, ZFP69B, CBL, RFC1, EED, NRF1, POU3F3, ZFP82, CDK9, ZCCHC2, ZNF234, ZNF792, WNT5A, ZNF418, PGBD1, TAF13, PSMC5, ZNF829, TEF, ABLIM3, ZFYVE21, NPAS2, PSPC1, ZNF785, ZNF586, L3MBTL2, TFCP2L1, EHF, ESRRA, CITED2, TARBP1, KLF11, HOXB4, ZNF253, ZNF394, NACC1, ZC3H12C, TEAD2, SAP30L, ZNF714, ZSCAN30, DMTF1, KMT2B, DMBX1, ZNF789, BATF3, ZNF544, ZSCAN21, MBD3, LZTFL1, HOXB3, ZNF681, SIRT6, ZSCAN18, COPRS, ARGFX, HDAC2, DENND4A, NOTCH2, ZNF574, ZDHHC4, TBX20, RCAN1, SSBP3, ZNF197, ZNF778, HDAC10, ZNF443, SUPT20H, ZNF85, SMAD3, PBX3, CNBP, POGZ, APEX1, ZNF559, ZNF239, ZNF285, SPI1, ERF, YEATS4, ZFP36L2, ETV2, NR3C2, TGIF1, ZNF644, CBFB, SETD7, TBX15, ZNF34, ZSCAN2, EOMES, SGF29, MBD1, HSF2, ZGLP1, SHOX, ZDHHC17, MCM2, MAPK15, MECOM, HHEX, FOXA3, FAM120B, BRMS1L, SALL4, BMAL2, ZNF860, ATXN7L3, SUPT7L, L3MBTL4, MED18, POU5F2, ZNF605, ZNF433, SLC11A1, PRMT7, NR1D1, ZFR2, PCGF1, SMARCA2, MORF4L1, PEX14, MYT1, NELFE, ZNF611, IGF1, ZNF717, TAL1, ABT1, CENPU, HOXC4, TCF4, ZNF726, RPL6, EGR1, HOXB8, SP140, HMBOX1, ZNF155, THRA, LPIN2, TMF1, ZNF628, TEAD1, NEUROD2, NACA, HIVEP1, ZNF480, MRRF, ZIC5, ZBTB7B, ZNF74, ZNF684, PCGF3, ATOH7, EAF1, RBBP4, BMP7, CNOT2, ZBTB20, MNDA, NFIL3, ZNF786, PSMC3IP, ZNF608, THOC1, AEBP2, SUPT6H, ZFY, NFE2L3, PIR, SERTAD2, ZNF507, MYCBP2, ATF7IP2, LITAF, ZNF292, ZKSCAN2, KDM2A, RBPJ, GATAD2A, C1QBP, TGIF2, ZNF517, SMARCAL1, ZNF799, ANKZF1, TCEAL4, ZNF493, GLI1, FOXD4L1, ZNF3, ZNF572, PHOX2A, ZNF273, ZNF213, THAP1, MXD3, ELK1, ARHGAP35, CD86, KHDRBS2, L3MBTL3, ZNF501, FOXC2, PAXBP1, IRF6, BATF2, MMP14, TRAK2, PRPF6, MSX1, TARDBP, SETD2, IKZF5, VDR, TAF3, ZNF672, ZCCHC24, ZBTB34, ZNF607, EID2B, ZBTB40, NR2C2, ZNF117, ZNF696, ZNF830, ZNF595, ZNF12, NAT14, NEDD8, ZNF711, ZNF343, PPARA, ZNF335, ZNF354C, ENO1, FOXE3, TADA2B, ZNF683, ZNF680, ZNF280C, POLR3F, MTA3, GCLC, HIF1A, ZNF319, FLI1, ZNF350, MLLT1, HELLS, MYPOP, ZNF384, ZC3H6, STAT2, SNAI3, ZNF674, NFIC, RYBP, ZNF737, ING3, IKZF2, GDF6, HES6, ZC3H12B, ZNF709, PROX1, VEZF1, ZBTB12, MTDH, MORC4, CEBPB, ZNF500, ZNF320, BAZ1A, MYNN, POLR2K, TBX3, HTATIP2, MEIS2, RUNX1T1, PHF2, IL4, TAL2, NFKBIZ, TSFM, ZNF90, IRF2, CXXC1, ZNF578, SIM1, CSDE1, MAFB, CDCA7, CAND2, ZHX1, ZFYVE26, PCGF2, TRIP11, L3MBTL1, RPL7L1, SIRT4, WDR77, ZSWIM6, ZNF600, TEAD3, ZNF468, LMCD1, ZNF570, PEG3, SAFB, ZFC3H1, SREBF1, CEBPD, PA2G4, HIRA, ZMAT2, ZNF300, RFXANK, MRTFA, SRF, ZDHHC2, HMGN1, ZNF614, ZNF124, ATOH8, TCEAL5, ELF1, ZNF622, CHD2, ZFP37, PTTG1, CBFA2T3, FOXE1, ZNF233, FOXA1, LZTS1, CIITA, ZBTB24, KLF8, LBX2, LIN54, YEATS2, CHD5, MYBBP1A, HMGB1, KDM4D, RCBTB1, TRRAP, ZNF837, PHF1, TBL1X, CHAF1A, ZNF446, ZSCAN1, ZNF329, ZDHHC9, RBM39, SNAI1, ZNF268, HLTF, TBPL2, ZNF235, GTF2E2, FOSL2, TAF7, ZNF44, ZNF490, LRPPRC, NFX1, ZNF121, AFF4, TBX6, ID2, GTF2H2, ZBTB3, ZNF687, POLR3G, SUV39H2, ZNF473, ZNF141, SCYL1, ZNHIT1, SATB1, PCBD2, MTF2, ZNF281, ZNF768, MZF1, FOXO4, ASCC2, EGR2, ELP4, ZNF497, ZNF415, ZSWIM5, LHX2, TCF3, TCEAL7, ZSWIM7, CEP290, ZNF224, BDP1, ZNF704, ZNF257, ECD, CTNNB1, POU3F1, HIF1AN, ZNF93, ERN2, ZSCAN25, PRMT6, TSG101, MED15, ZNF581, MLXIP, ZNF404, ZFHX4, ZNF184, RC3H2, TARBP2, ZNF606, FOXK2, HELZ, KDM3A, YAF2, ZMAT4, MED9, MYRFL, MLLT10, ZNF765, HEXIM2, LYL1, GZF1, E2F1, TAF1, CBX7, DYRK1B, ZNF277, NANOGNB, CCNH, MEF2D, CAVIN1, HOMEZ, ZNF232, ZNF454, HAT1, ID1, ZC3H18, LHX4, ZNF521, ZCCHC3, NR4A3, PRDM4, ZNF157, RIOX1, TAF2, ELOC, ZNF516, ZNF438, ZNF585B, LMO2, MED10, TTF2, HDAC11, URI1, TSC22D4, RFX7, BNC2, SF1, MED31, ZIM3, IRF4, PPP1R10, HMGN2, SALL2, BRF2, ZNF846, GDNF, ETV6, FUBP1, TFEC, CTBP2, ZCWPW2, BARX2, NR1H2, ZNF474, HMG20A, PARP14, ZFPM1, MIER1, KDM4C, HOXA7, ONECUT2, MAPRE3, CDK12, UHRF1, ZNF491, TIGD2, SMAD1, PHTF1, SUV39H1, MIER2, ZNF16, TFAP2A, PPIE, ZNF91, ZNF18, TRPS1, BLOC1S2, PAX6, FOXJ2, NFE2L1, PPARD, THAP7, ATF6, GDF7, NR1D2, ZNF689, KLHL31, WWC1, TCF25, CBLL2, MLXIPL, ZMYND11, ZNF236, ZDHHC1, HOXA5, SOX18, CCNC, RARG, ZNF665, BAZ2B, HLX, MNAT1, WNT3A, TFCP2, WDTC1, CUX2, MRPL12, CARM1, PSMC3, ZNF440, ZFP90, ZFP28, ZNF146, STAT4, IFNG, STAT1, KDM1A, ZNF530, BCOR, ZC3H8, ETV3L, POLR2I, IRF2BP1, ZNF519, ZBTB11, KMT5B, ZNF565, GMEB2, MED26, MXI1, NPAS3, ZNF662, MED8, ZBTB44, HLF, TAF5, AATF, ZNF593, ZBTB48, KCNH8, CTBP1, RBAK, ZNF853, ZNF20, ZNF79, MYSM1, MYCBP, CLOCK, ZNF324B, ZNF652, ZNF33B, ELP2, TWIST2, SIRT2, ARID5A, TRAK1, ZNF541, RSF1, ZMYND19, GTF2I, BHLHE41, HEXIM1, KLF6, ZNF395, MRTFB, EID1, PHF20, ZDHHC13, RFX1, ZMYND15, ESRRB, SAP30BP, ZFP3, ZNF226, NR2E3, MSX2, LIF, RPS14, ZNF823, ZNF708, PBXIP1, DLX4, ASCL4, CREBL2, ELAVL2, RELB, MAFF, ING5, ETS2, DBX1, VGLL4, ZNF98, SP3, ZNF48, SP100, TOX2, GCFC2, ZXDC, HBP1, ZNF547, PIM1, MBTD1, DNMT3L, ZCCHC10, ETS1, ZDHHC15, ZNF575, HSF4, BLZF1, CNOT7, CAMTA1, HMGB2, HEYL, FOXD2, ZNF175, HNRNPUL1, TDG, PPP1R8, ZNF787, POLR3C, ZNF341, PPRC1, ZBTB49, ZNF790, HOPX, ZDHHC18, BASP1, UBE2I, MED21, NOTCH3, TCF20, ZMYM4, ZCCHC4, MAFA, VAV1, GMNN, FOXD4, ATF4, BACH2, MXD1, ISL2, BCLAF1, SNAPC3, PNN, ZNF449, ZNF592, HOXA10, ZBTB45, ZFAND3, ZNF546, E2F3, ZNF485, GCM1, CIZ1, KLF1, PBX1, TBR1, SETD3, ZNF563, NEO1, ZNF655, LHX1, ZNF362, MYCN, DR1, PFDN1, RERE, ZSWIM4, PBX2, ZNF805, MYCL, CERS6, ELOB, SLIRP, USF2, PREB, TBX1, RAX2, TIMELESS, CASK, PKNOX1, DPF1, OVOL1, MYC, MCM4, TAF5L, AJUBA, HOXB5, SND1, CREB3, ZNF227, GATA3, GLI3, FOXQ1, ERCC8, ZXDB, ZNF2, TBP, GATAD1, ZSCAN16, ZNF548, TAF9, NR5A1, CDKN2A, DDIT3, ZFYVE19, ZBTB14, CEBPA, GPBP1, RCOR1, CHD6, CBX8, MED1, ZNF426, RUVBL1, ZBTB17, FOXB1, ZC3H14, MED27, BCL6B, FOXI3, EGR3, PITX1, SLTM, PARP15, SIM2, ORC2, CASZ1, MDM4, ZRANB3, ZNF620, ZNF436, RXRB, ZNF555, HES5, TONSL, RARA, CGGBP1, EGLN1, IRF5, MEOX1, ZBED1, MBD3L1, ZNF667, ZNF529, REL, BAZ1B, SOX15, DLX2, ZNF429, ADNP, GRHL1, ZFAND2A, ZNF770, ZMAT1, ZMIZ2, E2F8, ZKSCAN5, ZC3H13, ZC3H12D, ZCCHC12, ZNF732, ZNF442, ZNF596, TCF7L1, KLF15, ZNF584, LMX1B, ZNF784, ZFP42, SCML4, CCDC85B, ZNF625, ARID3B, ZNF483, PRDM8, CBX5, ZNF337, ASCL2, ZC3H4, ZNF774, ZNF727, UBN1, MED6, ZNF514, MORC3, SPIC, USP22, ZNF610, AIRE, ZNF461, ASH1L, ZNF283, MYBL1, ZNF425, ZNF718, ZNF407, FRY, ZBTB21, NHLH1, HOXB7, ZNF333, BMP3, ZNF37A, RORC, HIF3A, TAF1B, NPAT, SEC14L2, ZNF583, ZBTB16, SOX13, ZSCAN12, GATA1, ELP3, ZNF75A, ZNF701, UBE2L3, RING1, ZNF512, NR6A1, ASH2L, ZNF391, RRN3, LZTR1, ZNF83, ZNF382, EBF4, ZNF627, KLF5, ZNF106, YBX1, TSHZ1, NOTCH2NLA, TRIM16, SRCAP, SMARCE1, ZDHHC16, NKX6-1, ZNF763, PTPN14, DMRT2, POU5F1B, TERF1, CRY2, ARX, ZNF749, BHLHE23, ZNF585A, ID3, HCFC2, TCF12, HIC1, ZNFX1, ZNF780A, TAF12, ZDHHC14, NELFCD, POU2F2, NFATC1, RUNX2, GSC, UTF1, ZNF43, CSDC2, HOXA6, ZNF229, HES1, BANP, ZFP62, IFI16, PTGES2, ZC3H7A, ZNF142, CHAF1B, MESP2, ZNF180, FOXN3, ZNF682, NFYB, SLC2A4RG, MCM6, CNOT8, ZNF503, ZNF7, NFATC2, RCOR2, BRD8, ZNF623, IRF9, ZNF705A, SUMO1, CENPB, CAPN15, MSS51, GTF2IRD2B, ICAM1, FOXC1, CITED1, HDAC4, GABPB1, NRL, YBX2, CDH1, CERS3, TCF7, TRIM32, TP73, CREG1, DEDD, ZNF318, EN2, VENTX, MACC1, ATF7, ZNF502, CSRNP1, ZNF713, ZNF766, GMCL1, POLR2A, ZNF813, SUPT5H, ZBTB10, ZFAND6, ZBTB43, ZNF217, ZC3H10, ZNF35, EAF2, ZNF286A, TSC22D3, KMT5A, HES4, ZNF721, ATXN1, ZNF852, CAVIN4, JDP2, NRIP2, KCTD1, ZNF613, ZNF185, EPAS1, GABPB2, ZNF703, TP53, ZNF135, ZBTB25, ZNF430, ZNF808, ZNF251, SCAND3, NPAS1, CERS5, LDB2, TIGD4, REXO4, INSM1, ZNF71, CHAMP1, ZNF576, ZNF677, SRFBP1, NOTCH4, ZFP92, MCM7, ZMAT3, ZNF793, NOC2L, SFPQ, HIC2, HSF1, PUF60, ZNF136, ADNP2, ZNF740, ZNF69, KLF14, ZRANB2, HMG20B, ZNF800, ZDHHC11B, ZNF764, IL11, ZCCHC9, KDM2B, PRDM5, PRDM2, JUNB, TERF2, NR2C1, ZNF615, TSLIG1, INHBA, ZFP2, ZFHX3, ZNF112, PHF6, ZDHHC11, CBX2, ZDHHC21, SHOX2, RLIM, ELOF1, EID3, ZNF439, SAP130, CHD1, SCML2, RELA, SFMBT2, ZNF365, XBP1, RLF, CTCF, PCBD1, ZCCHC14, BRDT, FOXP2, TAF9B, MAF, SAP30, CCNK, FOXP3, ZBED4, ALX4, RFX3, ZNF223, ZKSCAN1, PAX9, POU4F3, CHD7, ZNF599, IL2, PPARG, ZNF316, NCOA5, DRAP1, PRDX3, TNNI2, SOX8, TRERF1, SUPT3H, ONECUT3, SOX11, CBFA2T2, NCOR2, ZSCAN5B, ZNF621, HDAC5, GTF2H4, GATA6, HCFC1, TCEAL1, ZNF267, TAF10, CCAR1, GTF2A1, FOXH1, ING1, TFEB, CAMTA2, BRWD1, KDM5C, KMT2A, SUB1, MESP1, JADE1, ZNF444, PNRC1, MIER3, PSRC1, ZNF524, PHTF2, ZFPM2, E2F2, TDRD3, ZNF302, MTERF2, ZNF471, HOXA4, IRF3, SNAPC5, HOXB6, CENPK, MIXL1, STAT5B, CDK11B, SMAD6, ZNF445, PLAGL1, SAFB2, ZNF496, ZNF618, CDK8, MORC2, GAS7, CAMK2A, THRB, ZNF200, PMF1, HDX, ZNF688, HSBP1, ZNF133, HIVEP3, ZBTB4, DBP, ZNF134, MECP2, JRKL, TNFRSF4, ZNF181, FABP4, ZC3H7B, ZNF835, CEBPE, HMGA2, LOXL2, ZNF699, ZNF486, ATN1, PHF10, ZNF169, PRRX2, BHLHE40, TUT4, ZNF408, CDYL, RARB, ZNF746, BMI1, ZNF629, MLLT6, CRTC1, BAZ2A, KAT2A, KAT2B, HOXC5, MAEL, ZBTB9, ZNF561, ZNF107, HELZ2, LBH, AHR, ZSWIM3, ZMYND10, KDM4B, ZNF646, HNRNPD, ZBTB33, E2F7, GTF2F1, ZNF460, RCOR3, ZNF692, MED12L, IRF7, ZNF331, ZNF557, ATF1, ZNF843, NKX3-1, ZNF630, ZNF358, SUDS3, BUD31, DMD, SREBF2, MYRF, ZNF831, CCDC59, AFF3, KMT5C, ZNF534, ZFYVE9, ZNF469, ZNF250, ZZEF1, NCOR1, ZNF554, JAZF1, MCM5, AFF1, NFIA, RBBP8, ZNF597, ZNF100, ZNF844
